Paper: PMC11904091
Gene lists read by software from the paper's tables and supplementary files (Rummagene). Names were converted to human gene symbols, whatever the organism studied; row order is not kept.

Column: MGG3-13-e70092-s002.xlsx-Supplementary_Table_1-Unnamed_5
Genes (32): ACTA1, BICD2, CASK, CCDC22, CEP290, COL1A1, COL1A2, DYNC2H1, FANCG, FGFR3, FLNA, GATA6, GPC3, GUSB, HRAS, IFT122, KMT2D, L1CAM, MED12, NIPBL, PBX1, PIEZO1, PLD1, POMT2, PTPN11, RAF1, RECQL4, RIT1, SLC26A2, TFAP2A, TMEM67, ZIC2

Column: MGG3-13-e70092-s002.xlsx-Supplementary_Table_3-Supplementary_Table_3_Disease_specific_panel_genes
Genes (13): B9D1, B9D2, CC2D2A, CEP290, KIF14, MKS1, NPHP3, RPGRIP1L, TCTN2, TMEM107, TMEM216, TMEM231, TMEM67

Column: MGG3-13-e70092-s002.xlsx-Supplementary_Table_3-Unnamed_1
Genes (38): AHI1, ARL13B, ARL3, ARMC9, B9D1, B9D2, CC2D2A, CEP104, CEP120, CEP290, CEP41, CPLANE1, CSPP1, FAM149B1, KATNIP, KIAA0586, KIAA0753, KIF7, MKS1, NPHP1, OFD1, PDE6D, PIBF1, RPGRIP1L, SUFU, TCTN1, TCTN2, TCTN3, TMEM107, TMEM138, TMEM216, TMEM218, TMEM231, TMEM237, TMEM67, TOGARAM1, TTC21B, ZNF423

Column: MGG3-13-e70092-s002.xlsx-Supplementary_Table_3-Unnamed_2
Genes (418): ACAN, ACP5, ACVR1, ADAMTS10, ADAMTS17, ADAMTSL2, AGA, AGPS, AIFM1, AKT1, ALPL, ALX1, ALX3, ALX4, AMER1, ANKH, ANO5, ANTXR2, APC2, ARHGAP31, ARID1B, ARSB, ARSL, ATR, B3GALT6, B3GAT3, B4GALT7, BGN, BHLHA9, BMP1, BMP2, BMPER, BMPR1B, BPNT2, CA2, CANT1, CASR, CC2D2A, CCDC8, CCN6, CCNQ, CDC73, CDH3, CDKN1C, CENPE, CEP120, CEP152, CEP290, CFAP410, CHST14, CHST3, CHSY1, CILK1, CKAP2L, CLCN5, CLCN7, COG4, COL10A1, COL11A1, COL11A2, COL1A1, COL1A2, COL27A1, COL2A1, COL9A1, COL9A2, COL9A3, COMP, CREB3L1, CREBBP, CRIPT, CRTAP, CSF1R, CSGALNACT1, CTSA, CTSK, CUL7, CYP27B1, CYP2R1, DDR2, DDRGK1, DHCR24, DHODH, DLL3, DLL4, DLX3, DLX5, DLX6, DMP1, DNA2, DNAJC21, DNMT3A, DOCK6, DSE, DVL1, DVL3, DYM, DYNC2H1, DYNC2I1, DYNC2I2, DYNC2LI1, DYNLT2B, EBP, EDN1, EDNRA, EFL1, EFNB1, EFTUD2, EIF2AK3, EIF4A3, ENPP1, EP300, ERF, ESCO2, EVC, EVC2, EXOC6B, EXT1, EXT2, EXTL3, EZH2, FAM111A, FAM20B, FAM20C, FAR1, FBLN1, FBN1, FBN2, FERMT3, FGF10, FGF23, FGF9, FGFR1, FGFR2, FGFR3, FIG4, FKBP10, FKBP14, FLNA, FLNB, FMN1, FN1, FUCA1, FUZ, FZD2, GALNS, GALNT3, GCM2, GDF3, GDF5, GDF6, GJA1, GLB1, GLI3, GNAI3, GNAS, GNPTAB, GNPTG, GNS, GORAB, GPC6, GPX4, GREM1, GSC, GUSB, GZF1, HAAO, HDAC4, HDAC8, HES7, HOXA11, HOXA13, HOXD13, HPGD, HRAS, HSPA9, HSPG2, IARS2, ID4, IDH1, IDS, IDUA, IFIH1, IFITM5, IFT122, IFT140, IFT172, IFT43, IFT52, IFT54, IFT80, IFT81, IHH, IKBKG, IL1RN, INPPL1, INTU, KAT6B, KCNJ2, KIAA0586, KIAA0753, KIF22, KIF7, KL, KYNU, LBR, LEMD3, LFNG, LIFR, LMNA, LMX1B, LONP1, LPIN2, LRP4, LRP5, LRRK1, LTBP2, LTBP3, MAFB, MAN2B1, MANBA, MAP2K1, MAP3K20, MAP3K7, MATN3, MBTPS2, MECOM, MEGF8, MEOX1, MESP2, MET, MGP, MKS1, MMP13, MMP14, MMP2, MMP9, MNX1, MSX2, MTAP, MYCN, MYH3, MYO18B, NAGLU, NANS, NBAS, NEK1, NEU1, NF1, NFIX, NIPBL, NKX3-2, NLRP3, NOG, NOTCH1, NOTCH2, NPPC, NPR2, NPR3, NRAS, NSD1, NSDHL, NSMCE2, NXN, OBSL1, OFD1, ORC1, ORC4, OSTM1, P3H1, P4HB, PAM16, PAPSS2, PAX3, PCNT, PCYT1A, PDE3A, PDE4D, PEX5, PEX7, PHEX, PIGV, PIK3CA, PISD, PITX1, PLCB3, PLCB4, PLEKHM1, PLOD1, PLOD2, PLS3, POLE, POLR1A, POLR1C, POLR1D, POLR3A, POLR3B, POP1, POR, PPIB, PRKAR1A, PTDSS1, PTH1R, PTHLH, PTPN11, PYCR1, RAB23, RAB33B, RAD21, RBBP8, RBM8A, RECQL4, RIGI, RIPPLY2, ROR2, RPGRIP1L, RSPO2, RSPRY1, RUNX2, SALL1, SALL4, SBDS, SEC24D, SERPINF1, SERPINH1, SETD2, SF3B4, SFRP4, SGMS2, SGSH, SH3BP2, SH3PXD2B, SHH, SHOX, SKI, SLC10A7, SLC17A5, SLC26A2, SLC29A3, SLC34A3, SLC35D1, SLC39A13, SLCO2A1, SLCO5A1, SMAD2, SMAD3, SMAD4, SMARCA4, SMARCAL1, SMARCB1, SMARCE1, SMC1A, SMC3, SNRPB, SNX10, SOST, SOX9, SP7, SPARC, SRP54, SULF1, SUMF1, TAB2, TBCE, TBX15, TBX3, TBX4, TBX5, TBX6, TBXAS1, TCF12, TCIRG1, TCOF1, TCTN3, TENT5A, TGDS, TGFB1, TGFB2, TGFB3, TGFBR1, TGFBR2, THPO, TMEM165, TMEM216, TMEM38B, TMEM67, TNFRSF11A, TNFRSF11B, TNFSF11, TONSL, TP63, TRAIP, TRAPPC2, TREM2, TRIP11, TRPS1, TRPV4, TRPV6, TTC21B, TWIST1, TYROBP, UFSP2, VAC14, VDR, VPS33A, WDR19, WDR35, WNT1, WNT10B, WNT3, WNT5A, WNT6, WNT7A, XRCC4, XYLT1, XYLT2, ZMPSTE24, ZSWIM6

Column: MGG3-13-e70092-s002.xlsx-Supplementary_Table_3-Unnamed_3
Genes (115): AARS2, ACTA1, ACTB, AHCY, ALG1, ALG8, ALG9, ALPK3, ASAH1, ASCC1, BICD2, BLTP1, BRAF, CACNA1C, CANT1, CBL, CCBE1, CDAN1, CDC42, CHRNA1, CHRND, CHRNG, COL2A1, CTSA, CYP21A2, DMPK, DOK7, DYNC2H1, EBP, ENPP1, EPHB4, ERCC5, FLNA, FLT4, FOXC2, FOXP3, FRAS1, FZD6, G6PD, GALNS, GATA1, GBA1, GBE1, GLB1, GLE1, GLMN, GNPTAB, GPI, GUSB, HADHA, HADHB, HBA1, HBA2, HRAS, IDUA, IFT122, IFT80, IKBKG, INPPL1, ITGA9, KCNH2, KLF1, KMT2D, LAMB2, LARS2, LBR, LZTR1, MAP2K1, MGAT2, MRPS22, MUSK, MVK, MYBPC3, MYH7, NDUFB10, NEB, NEU1, NIPBL, NPC1, NRAS, PIEZO1, PIK3CA, PKLR, PMM2, PRF1, PTPN11, RAF1, RAPSN, RASA1, RIT1, RNASEH2B, RPL15, RPS19, RYR1, SCN5A, SEC23B, SERPINA11, SGPL1, SHOC2, SLC17A5, SLC26A2, SLC35D1, SLC4A1, SMN1, SMN2, SMPD1, SOS1, SOX18, SPTA1, SPTB, SUMF1, TALDO1, THSD1, TSC2, UROS
